Paper: PMC7064901
Source: Rummagene, which extracts columns of genes from supplementary tables. Genes are given as human symbols even where the study used another organism, and not in the table's order.

Column: SJI-91-e12852-s002.docx-1-Marker
Caption: those that contributed to the gene expression, flow cytometry and chemotaxis studies and Table **S1**  Click here for additional data file
Genes (7): CCR10, CCR4, CCR6, CCR9, CD27, CD4, CXCR3
